Source: Rummagene, which extracts columns of genes from supplementary tables. Genes are given as human symbols even where the study used another organism, and not in the table's order.

Genes (6): BST2 GOLPH3L KRT15 NAPRT NT5E ZNF134
Column: tcr-13-06-2892.nxml-Table_1-Gene

Paper: PMC11231807
